Paper: PMC2704021
Gene lists read by software from the paper's tables and supplementary files (Rummagene). Names were converted to human gene symbols, whatever the organism studied; row order is not kept.

Column: v1.xml-Table_1-GlucoseMetabolism
Genes (7): ENO1, GAPDH, LDHA, PFKFB3, PFKL, PGK1, PKM
